Paper: PMC6341618
Gene lists read by software from the paper's tables and supplementary files (Rummagene). Names were converted to human gene symbols, whatever the organism studied; row order is not kept.

Column: 13024_2018_303_MOESM15_ESM.csv--Distant_Regulatory_Elements_of_Co-Regulated_Genes
Caption: elements of co-regulated genes [90] allowed further insight into upstream effectors/transcription factors (Additional file **15**)  Table S6. Enrichment analysis of DE gene Modules 1–5 using DiRE. (CSV 4 kb)
Genes (8): HNF4A GATA6 PAX3 LEF1 CRX GATA3 VDR ESRRA
